Paper: PMC8268517
Gene lists read by software from the paper's tables and supplementary files (Rummagene). Names were converted to human gene symbols, whatever the organism studied; row order is not kept.

Column: cancers-13-03188.nxml--Target
Caption: by traditional ultrasound, CT, and MRI, thereby helping TC patients get the precise therapeutics (**Table 1**)  A synoptic view of the MI radiotracers and their potential clinical valueNISGLUT1SLC7A5, SLC7A8SLC7A5SLC7A5, SLC1A5, SLC38A1ENT1SSTRsαvβ3PSMACCK2RHER2ICAM-1Gal3CEA × HSGTROP-2CD47CD146CD133PTC tissueEGFRSHP2
Genes (13): CD47, FOLH1, PTPN11, PROM1, SLC5A5, SLC7A5, SLC2A1, CCKBR, ICAM1, ERBB2, EGFR, MCAM, SLC29A1
